Paper: PMC7177307
Gene lists read by software from the paper's tables and supplementary files (Rummagene). Names were converted to human gene symbols, whatever the organism studied; row order is not kept.

Column: ijms-21-02531.nxml--Target
Caption: Checkpoint blockade therapies target checkpoint proteins, which are involved in suppressing the immune system. **Table 3**  FDA-approved drugs for immunotherapyCD52PD-L1CD19/CD3CD30IL-1βCD38SLAMF7 (CS1/CD319/CRACC)CD20CTLA-4PD-1IL-6IL-6R
Genes (7): CD274, CD38, CD52, CTLA4, IL6, IL6R, TNFRSF8
